Paper: PMC10981688
Gene lists read by software from the paper's tables and supplementary files (Rummagene). Names were converted to human gene symbols, whatever the organism studied; row order is not kept.

Column: 41467_2024_46336_MOESM4_ESM.xlsx-5b-Unnamed_1
Genes (5): CAP1, CD36, OLR1, SRA1, TLR4
